Gene lists read by software from the paper's tables and supplementary files (Rummagene). Names were converted to human gene symbols, whatever the organism studied; row order is not kept.

Genes (2334): A1CF A2M AANAT ABCB11 ABCC10 ABCC2 ABCE1 ABCG2 ABHD3 ABHD6 ABHD8 ABRA ACAA1 ACACA ACADS ACAT2 ACBD5 ACE ACER2 ACKR2 ACKR3 ACKR4 ACO1 ACOD1 ACOT13 ACOT9 ACOX1 ACOX3 ACSBG1 ACSF2 ACSL3 ACSL6 ACSS1 ACSS3 ACTA2 ACTB ACTN2 ACTR2 ACTR3 ACTR3B ACVRL1 ACYP2 ADAM22 ADAM9 ADAMTS10 ADAMTS20 ADAMTS5 ADAMTSL2 ADAP2 ADAR ADCK1 ADCY3 ADGRB1 ADGRG2 ADGRG6 ADGRV1 ADK ADORA2A ADORA2B ADRA2A ADSS2 ADTRP AFAP1L2 AFP AGBL1 AGMO AGPAT4 AGRN AGTR1 AHI1 AIF1L AIFM1 AIG1 AK3 AK4 AK5 AKAP12 AKAP13 AKT1 ALB ALCAM ALDH18A1 ALDH1L2 ALDH6A1 ALDH8A1 ALG1 ALG12 ALG13 ALG14 ALG5 ALG9 ALPK1 ALPK3 ALX1 AMACR AMER1 AMH AMMECR1L AMOTL2 ANGPT1 ANGPTL2 ANGPTL4 ANK2 ANKFN1 ANKH ANKIB1 ANKK1 ANKMY1 ANKRA2 ANKRD16 ANKRD33B ANKRD49 ANKRD6 ANKRD9 ANKS1B ANO8 ANP32A ANPEP ANTXRL ANXA1 AOAH AP3D1 AP3M2 AP3S1 AP4S1 APAF1 APBB2 APCDD1L APOA1 APOBEC1 APOO APPL2 APRT AQP3 ARC AREG ARF5 ARFGAP1 ARG2 ARHGAP15 ARHGAP18 ARHGAP19 ARHGAP20 ARHGAP40 ARHGAP42 ARHGDIG ARHGEF12 ARHGEF28 ARL1 ARL10 ARL14 ARL14EP ARL16 ARL3 ARL6IP1 ARL8B ARMC10 ARMH4 ARPC1A ARPP21 ARRDC4 ARTN ARX ASAP2 ASAP3 ASB12 ASB2 ASB5 ASF1A ASMT ASPG ASS1 ASTE1 ASTN2 ATAD3A ATF3 ATF4 ATG12 ATG3 ATOSA ATOSB ATOX1 ATP10A ATP13A3 ATP1A1 ATP23 ATP2A3 ATP5F1E ATP5MC1 ATP5MK ATP5PB ATP6AP2 ATP6V0A2 ATP6V0A4 ATP6V0D1 ATP6V1G1 ATP6V1G3 ATP7B ATP8A1 ATPSCKMT ATRIP ATRN ATXN10 ATXN7L2 AXDND1 AZIN2 B2M B3GALT2 B4GALNT3 B4GALNT4 B4GALT6 BAALC BAK1 BATF3 BBOF1 BBS2 BCAR1 BCCIP BCL2A1 BCL2L11 BCL2L13 BCL2L15 BCL6 BDKRB1 BDKRB2 BDP1 BEND5 BEST4 BET1 BHLHA15 BHLHE41 BID BIRC2 BLK BLOC1S2 BLOC1S5 BLTP1 BLTP3B BMF BMI1 BMP2 BMP4 BNC2 BOK BORCS6 BORCS8 BPNT1 BPNT2 BRD9 BRWD1 BSPRY BTBD18 BTBD6 BTG2 C1QL2 C1QTNF12 C1QTNF2 C1QTNF8 C1R C1S C21orf140 C3AR1 C5 C6 CABP7 CABYR CACNA1I CACNA2D3 CACNA2D4 CACNG3 CALCOCO2 CALCR CALM2 CALN1 CAMK2N2 CAMKK2 CANX CAPN10 CAPN9 CAPRIN2 CAPZB CARD19 CARHSP1 CARMIL2 CARS1 CASK CASKIN1 CASP6 CASP7 CASR CASZ1 CBFB CBLIF CBLN2 CCDC110 CCDC13 CCDC134 CCDC14 CCDC160 CCDC169 CCDC17 CCDC177 CCDC180 CCDC183 CCDC28A CCDC39 CCDC6 CCDC60 CCDC82 CCL19 CCL20 CCL22 CCN1 CCNA1 CCNC CCNF CCT5 CCT8 CD2 CD200R1 CD274 CD36 CD4 CD40 CD44 CD47 CD7 CD80 CD81 CD82 CD83 CD86 CD99 CD99L2 CDC16 CDC26 CDC37L1 CDC42BPB CDC42EP1 CDC42EP3 CDC45 CDCA7L CDCP1 CDH11 CDH12 CDH17 CDH4 CDH5 CDHR1 CDHR5 CDK13 CDK5R1 CDK6 CDK8 CDKL5 CDKN1C CDO1 CDON CDR2 CDYL2 CEBPD CELF2 CELSR1 CENPE CENPK CENPL CENPN CENPQ CENPU CENPV CENPW CEP126 CEP55 CEP83 CEP97 CER1 CFAP206 CFAP36 CFAP44 CFAP46 CFAP54 CFAP97D1 CFL2 CFLAR CGAS CHAF1B CHCHD5 CHCHD6 CHCHD7 CHD1L CHD5 CHD7 CHFR CHKA CHRDL2 CHRM4 CHRNA2 CHST10 CHST11 CHST3 CHST7 CIAO2A CIAO2B CIB2 CIITA CILP2 CIMAP2 CIMIP2A CITED4 CKAP4 CKMT2 CLDN1 CLDN34 CLEC3B CLGN CLIC2 CLIC3 CLINT1 CLK1 CLK4 CLN5 CLN6 CLSTN3 CMKLR2 CMPK2 CMSS1 CMTM6 CMTM8 CMTR1 CMTR2 CNGA2 CNGA3 CNN2 CNNM2 CNP CNPPD1 CNPY1 CNTN1 CNTN4 COG2 COG4 COG5 COL11A1 COL14A1 COL21A1 COL7A1 COL8A2 COL9A1 COL9A3 COLEC10 COMMD2 COMTD1 COPB1 COPB2 COPE COPG1 COPRS COPS3 COPS7B COQ7 CORO2B COXFA4 CPE CPEB3 CPNE2 CPNE4 CPNE8 CPS1 CPSF2 CPTP CRABP1 CRAMP1 CRBN CREB3L1 CREB3L2 CREB5 CREBBP CRELD2 CREM CRHR2 CRIP1 CRISPLD1 CRMP1 CRTAM CRYAB CRYL1 CRYM CRYZ CSE1L CSF1R CTBP2 CTBS CTHRC1 CTNNB1 CTPS1 CTRL CTSB CTSO CTSS CTU2 CTXN2 CTXND1 CUL3 CX3CL1 CXCL8 CXCR5 CYGB CYTH4 CYTL1 DAB2 DACT2 DAD1 DARS2 DBF4 DBX1 DBX2 DCAF10 DCHS2 DCLK2 DCN DCX DDA1 DDOST DDR2 DDX46 DDX60 DEGS2 DENND11 DENND2A DENND2C DENND2D DENND3 DENND5B DFFB DGKD DHRS11 DHRS3 DHX34 DHX36 DHX40 DHX58 DIO3 DIRAS2 DIXDC1 DKC1 DKK2 DLK2 DLL1 DLL4 DLX4 DMGDH DMXL2 DNAH10 DNAH12 DNAH3 DNAH8 DNAI7 DNAJB9 DNAJC1 DNAJC10 DNAJC12 DNAJC13 DNAJC24 DNAJC6 DNAJC7 DNAJC9 DNASE2B DNER DNM1L DOK5 DPM2 DPP4 DPP6 DPP8 DPYD DPYS DPYSL3 DRAM1 DRAM2 DRC1 DRC7 DRD1 DRD4 DRGX DSEL DTL DTX3L DTX4 DUSP1 DUSP28 DUSP7 DYM DYNC1I1 DYNC1LI1 DYNLL2 DYNLT1 DZANK1 DZIP1 EAF1 EBAG9 EBF3 ECD ECE1 ECI2 ECPAS EDARADD EDN1 EDN2 EDN3 EDNRA EEF1A2 EEF1B2 EEFSEC EFCAB11 EFCAB3 EFEMP1 EFHC2 EFHD1 EFR3B EFTUD2 EHBP1 EHD4 EHF EIF2A EIF2AK3 EIF2AK4 EIF3B EIF3J EIF3L EIF4A2 EIF4EBP2 EIF5 EIF6 ELF1 ELMO1 ELMO2 ELOVL2 ELOVL4 ELP4 ELP6 EMC3 EMC6 EMC7 EMILIN3 EML4 ENC1 ENDOD1 ENKUR ENPP2 ENTPD1 ENTPD7 EPAS1 EPB41L3 EPHA2 EPHA3 EPHA4 EPHX4 EPPK1 EPRS1 EPS15L1 EPSTI1 EPYC ERAP1 ERG28 ERO1A ERO1B ESRP2 ETFA ETFRF1 ETNPPL ETS2 EXD3 EXOC3L2 EXOC3L4 EXOSC8 F10 F13A1 F2RL3 F3 F5 F8 FAAH2 FABP7 FADD FADS1 FADS2 FAIM FAIM2 FAM107B FAM110B FAM120A FAM120B FAM13A FAM13C FAM149A FAM184A FAM234B FAM3D FAM53A FAM91A1 FASN FAT3 FAXC FBH1 FBLN2 FBLN5 FBXL5 FBXL7 FBXO33 FBXO40 FBXO8 FBXW11 FBXW2 FCF1 FCHO2 FDFT1 FDXACB1 FERMT2 FEZ2 FGD5 FGF10 FGF22 FGF4 FGFBP3 FGFR3 FGFR4 FH FHAD1 FHL1 FHL2 FILIP1 FKBP3 FKBP5 FKBP7 FKBP9 FLNB FLT1 FNDC3A FNDC7 FNIP2 FOXA2 FOXC1 FOXC2 FOXE1 FOXK2 FOXM1 FOXO1 FOXRED1 FOXS1 FRMD1 FRMD3 FSTL5 FUNDC1 FZD4 G0S2 GAB2 GAB3 GABRA1 GABRA3 GABRB3 GADD45B GALM GALNT10 GALNT11 GALNT14 GALNT17 GALNT2 GALNT6 GALR2 GAPDH GARRE1 GAS2 GBF1 GCG GCH1 GCLM GCN1 GCNT1 GCSH GDAP1 GDF10 GDNF GDPD4 GFRA1 GFRA2 GGH GGT1 GGT5 GH1 GHDC GHRL GHSR GIPC2 GIT1 GJC1 GJC2 GJD2 GK GK5 GLB1 GLCE GLIS3 GLMN GLOD4 GLUL GLYR1 GMNN GMPPB GNAI3 GNAL GNAZ GNE GNG13 GNG5 GNPAT GOLPH3L GOLT1A GOT1 GPAM GPBP1L1 GPC4 GPHB5 GPN1 GPNMB GPR146 GPR160 GPR161 GPR21 GPR63 GPR65 GPR75 GPR82 GPX7 GRB10 GRB14 GREB1 GREB1L GREM2 GRIA4 GRIK2 GRIP2 GRK7 GRPR GRSF1 GSC GSC2 GSDMA GSE1 GSK3B GSKIP GSPT1 GTF2A2 GTF2I GTPBP3 GTSF1 GUCA1C GUCY1A1 GUCY1B1 GUCY2F GXYLT2 GYG2 HACD1 HACD4 HACE1 HAPLN1 HAS2 HASPIN HAUS2 HAUS3 HBEGF HDAC11 HDAC7 HDC HDDC2 HDHD3 HDLBP HEATR1 HEBP2 HECA HELZ2 HENMT1 HGF HHAT HHATL HIF1A HIGD1A HIP1R HK3 HM13 HMBOX1 HMGCR HMGCS1 HMGN3 HNRNPLL HNRNPU HORMAD2 HOXA3 HOXA7 HOXA9 HOXD8 HPGD HPGDS HPRT1 HPSE2 HS1BP3 HS6ST3 HSD11B1L HSD17B3 HSF5 HSP90B1 HSPA4 HSPA9 HSPE1 HTR2A HUNK HYAL1 HYAL2 HYCC1 HYOU1 IARS2 IBTK ICOSLG IDH3A IFIH1 IFITM2 IFITM5 IFNAR2 IFNG IFT122 IFT80 IFT81 IGF1 IGF2BP3 IGFBP2 IGFN1 IGSF5 IKBKE IKZF2 IL10 IL12B IL12RB2 IL13RA1 IL15RA IL16 IL17C IL17D IL17REL IL18R1 IL18RAP IL1RAP IL1RAPL1 IL1RAPL2 IL20RA IL22RA2 IL23R IL2RB IL31RA IL34 IL4I1 IL6 IMPA1 IMPG2 INAFM2 ING1 ING4 INHBA INHBB INO80 INO80C INPP5A INSC INSIG1 INTS13 INTS6 INTS9 IP6K2 IP6K3 IPO11 IQCM IQGAP2 IQSEC3 IREB2 IRF1 IRF2 IRF4 IRF6 IRF7 IRF8 IRS2 ISCA1 ISCA2 ISL2 ISLR ISLR2 ITGA2 ITGB3 ITGBL1 ITIH4 ITPKA IVD JADE2 JAZF1 JCHAIN JHY JPH3 JPT2 JUND KALRN KAT6B KATNB1 KAZN KBTBD13 KBTBD3 KCNAB1 KCNE1 KCNG1 KCNK15 KCNK9 KCNQ1 KCNQ5 KCNRG KCNV1 KCNV2 KCTD19 KCTD3 KDM4A KDM5B KDM8 KERA KIAA0232 KIAA0408 KIAA0513 KIAA1210 KIAA1549 KIAA1958 KIF17 KIF1A KIF24 KIF25 KIF26A KIF26B KIF2A KIF5C KIF6 KIF9 KIZ KLF12 KLF2 KLF4 KLF5 KLF6 KLHDC1 KLHDC8B KLHL1 KLHL22 KLHL27 KLHL33 KLHL34 KLHL35 KLHL42 L3MBTL1 LACC1 LACTB2 LAMP3 LAP3 LAPTM4B LARS1 LCA5 LCMT2 LDAF1 LDAH LDB2 LDHB LDLRAD3 LEPR LFNG LGALS3 LGI1 LGI2 LGI3 LGR4 LGR5 LHFPL3 LHFPL5 LHFPL6 LHX2 LHX6 LHX9 LIF LIMS2 LINGO1 LINGO2 LIPA LLGL1 LMAN1 LMCD1 LMNB1 LMX1A LNX1 LNX2 LPAR2 LPAR5 LPCAT2 LPL LRATD1 LRIG3 LRP11 LRP2BP LRP3 LRP5 LRPPRC LRRC14B LRRC2 LRRC32 LRRC42 LRRC52 LRRC7 LRRC8A LRRCC1 LRRIQ1 LRRN1 LSM11 LSM14A LSM5 LSM6 LSM7 LSP1 LSS LTBP1 LUC7L3 LUZP1 LVRN LYN LYPD6 LYPD6B LYRM4 LYSET LYSMD4 MAD1L1 MAD2L1BP MAD2L2 MADD MAF1 MAFA MAFF MAGI2 MAIP1 MALRD1 MALSU1 MAMLD1 MAN2C1 MANBAL MAP1A MAP3K14 MAP3K15 MAP3K6 MAP3K8 MAP4K5 MAPDA MAPK10 MAPK14 MAPKAPK3 MAPRE1 MARCO MARK1 MARK3 MAST2 MATN3 MAX MBNL3 MBOAT1 MBOAT2 MCF2L MCF2L2 MCM10 MCM9 MCU MDH1 MDH2 ME1 ME2 MED12L MED21 MEF2B MEGF9 MEIOB MEIS1 MEMO1 METAP2 METRNL METTL18 METTL8 METTL9 MEX3A MEX3B MEX3C MEX3D MFAP3L MFAP5 MFHAS1 MFN1 MFN2 MGARP MGAT3 MGAT4A MGST1 MGST2 MIA3 MICALL2 MID2 MIGA1 MIIP MINDY4 MIS18A MITD1 MKNK1 MKX MLEC MLKL MLLT1 MLLT3 MLLT6 MLNR MMP11 MMP17 MMP24 MMP9 MMRN2 MNS1 MOB3B MOB3C MOCOS MORC3 MOSMO MOV10 MPC1 MPC2 MPHOSPH10 MPHOSPH9 MPP1 MPPED1 MRAS MRGBP MRPL18 MRPL28 MRPL3 MRPL30 MRPL32 MRPL34 MRPL40 MRPS12 MRPS16 MRPS31 MRPS34 MRS2 MSANTD3 MSANTD4 MSC MSI1 MSI2 MST1R MSTN MSX2 MTAP MTBP MTDH MTERF3 MTFP1 MTFR2 MTHFR MTHFSD MTMR12 MTNR1A MTO1 MTPAP MTUS2 MUC6 MUTYH MXD3 MXRA7 MYB MYBL1 MYBPC1 MYEF2 MYL1 MYLK MYMK MYO16 MYOZ1 N4BP2L1 N4BP2L2 NAB1 NADSYN1 NAMPT NANOS1 NAP1L1 NAPEPLD NATD1 NAV2 NCAM2 NCAPD3 NCAPG NCF4 NCLN NDRG3 NDST4 NDUFA12 NDUFB5 NDUFB6 NDUFS1 NDUFS4 NDUFV2 NEDD1 NEDD4L NEGR1 NEK8 NELFB NELL1 NELL2 NEMF NET1 NEURL1 NFAM1 NFASC NFATC2 NFIB NFIL3 NFKB1 NFKBIA NFKBIZ NFRKB NFS1 NHERF2 NHERF4 NHLRC1 NIBAN1 NID2 NIF3L1 NIPAL2 NIT2 NKAIN2 NKAIN4 NLGN1 NLGN4X NLRC5 NMBR NME5 NMI NOBOX NOM1 NOP2 NOS2 NPDC1 NPM1 NPM3 NPNT NR1D2 NR4A1 NR4A2 NR4A3 NR5A2 NRARP NRBP1 NRDC NRG4 NRIP1 NRP1 NRSN1 NSMCE1 NT5C2 NTNG1 NTS NUAK1 NUAK2 NUB1 NUCB2 NUDT16L1 NUDT19 NUDT2 NUDT6 NUDT9 NUGGC NUP133 NUP155 NUP37 NUP43 NUP85 NWD2 NXNL2 NXPH4 NYX OAZ2 OBSCN ODAD2 OFD1 OGFR OIT3 OLA1 OLFML1 OLFML2B OLIG2 OMD OPRD1 OPTN ORAI1 ORC4 ORC5 ORC6 OSBPL11 OSBPL3 OSBPL5 OSGEPL1 OSR2 OSTC OTUD1 OXNAD1 OXTR P2RX7 P2RY1 P2RY12 P2RY2 P2RY6 P4HA1 PABPC1 PAIP2 PAK3 PALMD PAMR1 PANX1 PAQR8 PARP3 PARP9 PASK PATL2 PAX7 PBLD PBX3 PBX4 PCBD1 PCCB PCDH11X PCDH12 PCDH17 PCDH18 PCNX2 PCP4 PCSK9 PCYT2 PDCD2L PDCD6IP PDE11A PDE4B PDE4C PDE4D PDGFB PDGFC PDHB PDIA4 PDLIM1 PDZRN3 PDZRN4 PECAM1 PELI1 PELI2 PEPD PER3 PERP PEX5L PFKFB3 PFN2 PFN4 PGBD5 PGF PGM3 PGM5 PGP PGRMC1 PHACTR1 PHACTR2 PHACTR3 PHF19 PHGDH PHKA2 PHLDA1 PHLDA2 PHLDA3 PHYHD1 PI15 PICALM PIGC PIGY PIM1 PIM3 PIP4P2 PIP5K1C PIRT PITPNM2 PJA2 PJVK PKHD1 PKNOX2 PKP2 PLA1A PLA2G12A PLA2G12B PLA2G4A PLA2G6 PLAC9 PLAGL1 PLAT PLBD2 PLCD3 PLCG1 PLCL1 PLCXD3 PLEKHA6 PLEKHA7 PLEKHM1 PLEKHN1 PLEKHS1 PLIN2 PLK1 PLK3 PLPPR4 PLS1 PLVAP PLXDC1 PML PNISR PNPLA7 PNPT1 PNRC1 POC1A POGLUT1 POGLUT2 POLA1 POLDIP2 POLI POLQ POLR1E POLR2F POMC POP1 POPDC2 POU2AF1 POU3F2 PPCDC PPEF2 PPHLN1 PPIH PPIL4 PPM1G PPM1K PPP1R13B PPP1R16B PPP1R1C PPP1R3A PPP1R42 PPP1R8 PPP2R2B PPP2R2C PPP3CA PPP4R1 PPP4R4 PPWD1 PRAG1 PRC1 PRDM1 PRDM8 PRDX3 PRDX4 PRELID2 PREPL PREX1 PRIM2 PRKAB1 PRKCD PRKCH PRKG2 PRKX PROC PRPF6 PRPS1 PRR18 PRR5 PRR5L PRRC1 PRTG PSAT1 PSEN2 PSMA3 PSMA5 PSMA7 PSMB1 PSMC3 PSMD14 PSME3 PSMG1 PSMG4 PSTPIP1 PSTPIP2 PTAFR PTBP1 PTBP2 PTCD2 PTCHD1 PTCHD3 PTCHD4 PTGDR PTGER2 PTGES2 PTGR2 PTGR3 PTPMT1 PTPN12 PTPN13 PTPN14 PTPN3 PTPN9 PTPRC PTPRE PTPRN2 PTPRO PTPRZ1 PTS PTX3 PUM3 PXK PYCR1 PYGB PYURF QDPR QPCT QRICH2 RAB14 RAB20 RAB26 RAB31 RAB37 RAB38 RAB5IF RABIF RAC3 RAD23B RAD52 RAD54L RADIL RAG1 RALGPS1 RAMP3 RANBP1 RAP2A RASD1 RASGEF1A RASGRF2 RASGRP1 RASSF1 RASSF10 RASSF6 RAVER2 RBBP8NL RBFOX1 RBM43 RBM44 RBMS1 RBP5 RCAN1 RCAN2 RCBTB1 RCL1 RCOR3 REELD1 REM1 REPS1 RER1 RERGL RET REV3L RFFL RFNG RFTN1 RFX8 RFXAP RGS10 RGS2 RGS4 RGS9BP RHBDD1 RHBDF2 RHBDL1 RHCG RIGI RILP RILPL2 RIMKLB RINT1 RIOX2 RIPK2 RIPOR2 RIPPLY3 RMI2 RMND1 RNASEL RND2 RNF114 RNF122 RNF135 RNF150 RNF152 RNF19A RNF19B RNF2 RNPC3 ROPN1L ROS1 RP9 RPA2 RPAIN RPAP2 RPL15 RPL18A RPL3 RPL5 RPL7 RPL7L1 RPN2 RPP30 RPP40 RPS2 RPS6KA1 RRAGD RRM2B RRN3 RSAD1 RSAD2 RSBN1L RSL1D1 RSRC1 RTCA RTCB RTN4 RTN4IP1 RTN4R RUBCN RUFY1 RUNDC3B RUNX1T1 RUNX2 RWDD1 RWDD3 RWDD4 RXRG RYBP RYR3 S100B SAA2 SACS SAG SALL4 SAMD12 SAMHD1 SAMTOR SAP30 SAP30L SAPCD2 SAR1B SAT1 SBNO2 SCG5 SCGN SCN3B SCNN1B SCNN1D SCPEP1 SCRN1 SCUBE3 SDAD1 SDC2 SDC4 SDCBP SDCCAG8 SDF2 SDF2L1 SDHB SDR42E2 SEC22A SEC22B SEC23A SEC23IP SEC24D SEC61A1 SEC61A2 SEC61G SEC63 SELENOI SELENOM SELENOT SELP SEMA3C SEMA3G SEMA4D SEMA6D SENP5 SEPTIN5 SEPTIN6 SERAC1 SERP1 SERPINI1 SERTM2 SESN1 SESN2 SET SETD3 SETD5 SETD9 SETX SF3B1 SFI1 SFRP2 SFT2D2 SFXN4 SGCG SGK3 SGMS1 SGPL1 SGSM2 SH2B2 SH2D3C SH2D4B SH3BGR SH3BP2 SH3D19 SH3GL2 SH3GL3 SH3PXD2A SHANK3 SHISA6 SHISAL1 SHMT1 SHMT2 SHOC2 SHPK SHROOM1 SHROOM3 SIK1 SIKE1 SINHCAF SIX4 SKP2 SLC10A4 SLC12A4 SLC13A3 SLC15A1 SLC15A2 SLC16A14 SLC17A6 SLC1A2 SLC20A2 SLC24A1 SLC24A2 SLC25A1 SLC25A12 SLC25A14 SLC25A29 SLC25A3 SLC25A30 SLC25A33 SLC25A4 SLC25A43 SLC25A47 SLC25A5 SLC2A6 SLC2A8 SLC30A5 SLC30A7 SLC35B1 SLC35B3 SLC35D2 SLC35E4 SLC35F1 SLC35F4 SLC38A6 SLC38A9 SLC39A10 SLC39A9 SLC43A2 SLC46A2 SLC46A3 SLC49A4 SLC4A1AP SLC4A4 SLC5A12 SLC6A6 SLC71A2 SLC7A6 SLC8A1 SLC9A9 SLC9D1 SLCO2B1 SLCO3A1 SLCO4A1 SLCO4C1 SLF2 SLIT2 SLN SLX4IP SMAD7 SMAD9 SMARCB1 SMARCD2 SMC1B SMCO4 SMDT1 SMG1 SMOC1 SMOX SMTNL2 SNAI2 SNAP91 SNED1 SNRNP25 SNRNP40 SNRPB SNRPD3 SNRPF SNX10 SNX19 SNX3 SNX6 SOCS1 SORT1 SOSTDC1 SOWAHC SOX13 SPACA9 SPAG17 SPARC SPART SPATS2L SPCS3 SPECC1L SPEF2 SPIDR SPIRE1 SPON2 SPP1 SPSB1 SPTSSA SQOR SRCIN1 SRD5A3 SRFBP1 SRP14 SRP54 SRPRA SRSF11 SRSF6 SSR1 SSR3 SSX2IP ST14 ST18 ST3GAL1 ST3GAL4 ST6GALNAC1 ST6GALNAC3 ST6GALNAC5 ST7 ST7L ST8SIA1 ST8SIA2 ST8SIA6 STARD13 STARD3NL STAT1 STAT6 STAU1 STC2 STEAP4 STING1 STK32B STMP1 STN1 STOML1 STOX2 STRADA STRN4 STT3A STT3B STX11 STX17 STX1A STYK1 STYXL1 SUCNR1 SUDS3 SULT6B1 SUSD3 SUSD4 SUSD6 SVIP SWI5 SYN2 SYNDIG1L SYNJ2 SYS1 SYT17 SYT6 SYTL3 TAC3 TAF1 TAF1A TAF2 TAFA2 TAFA3 TAMM41 TANGO6 TAP1 TAP2 TAPBPL TARDBP TASOR2 TBC1D24 TBCA TBX2 TBX3 TC2N TCERG1 TCIRG1 TCP1 TCTN3 TDP1 TDRD6 TDRD7 TDRD9 TDRP TECPR1 TECR TECTA TEKT1 TEKT2 TEKT4 TELO2 TEN1 TENM3 TENM4 TENT4A TENT5A TENT5C TENT5D TET2 TEX2 TEX261 TEX30 TEX9 TF TFAM TFAP2E TFB2M TFCP2L1 TFG TFRC TG TGFBR2 TGS1 TH THBS1 THEMIS THRAP3 THY1 TIAM2 TIFA TIGAR TIMM21 TIMM22 TIMP4 TIPE3 TJAP1 TLCD2 TLL1 TLR3 TLR4 TLR7 TM4SF19 TM6SF1 TMC3 TMC6 TMCC3 TMCO4 TMED10 TMED2 TMED3 TMED7 TMEM106A TMEM114 TMEM117 TMEM126A TMEM129 TMEM132B TMEM132D TMEM140 TMEM141 TMEM144 TMEM158 TMEM165 TMEM169 TMEM186 TMEM208 TMEM214 TMEM220 TMEM222 TMEM254 TMEM255A TMEM258 TMEM26 TMEM260 TMEM263 TMEM269 TMEM33 TMEM45A TMEM51 TMEM59 TMEM62 TMEM63A TMEM70 TMEM74 TMEM86A TMEM9 TMEM97 TMIE TMPRSS2 TMPRSS7 TMTC4 TNC TNFAIP2 TNFAIP3 TNFAIP6 TNFRSF4 TNFRSF6B TNFRSF8 TNFRSF9 TNFSF10 TNFSF13B TNFSF15 TNFSF4 TNFSF8 TNIP1 TNIP2 TNIP3 TNK2 TNXB TOGARAM1 TOGARAM2 TOM1L1 TOMM22 TOMM5 TOP2A TOR1B TOR3A TP53INP1 TP63 TPGS2 TPH2 TPM1 TPM4 TPPP TPRG1L TRA2A TRA2B TRABD TRAF3IP2 TRAF5 TRAK2 TRAM1 TRANK1 TRAP1 TRAPPC11 TRARG1 TRDMT1 TRIAP1 TRIB1 TRIM13 TRIM14 TRIM24 TRIM25 TRIM35 TRIM47 TRIM67 TRMT61B TRPM1 TRPV1 TSC22D1 TSC22D3 TSEN54 TSHZ1 TSLIG3B TSPAN13 TSPAN18 TSPAN2 TSPAN3 TSR3 TTC27 TTC3 TTC38 TTC7A TTLL10 TTLL5 TTLL6 TUBB4B TUBE1 TUBGCP2 TUBGCP4 TUBGCP5 TUSC3 TUT4 TWF1 TWSG1 TXNDC5 TXNL1 TXNRD3 TYW3 U2AF1 UBA6 UBE2D3 UBE2J1 UBE2N UBE4A UBOX5 UBXN10 UBXN2A UCHL1 UFD1 UGP2 UHRF2 ULK1 ULK2 UMPS UNC5A UNC5B UNC5D UPK1B UPK3A UQCC5 URI1 USH2A USP18 USP25 USP35 USP44 USP49 USP6NL UTP15 UTP20 UTS2 UTS2B VASH1 VAT1L VAV2 VCAM1 VCAN VDR VEGFA VEGFC VEPH1 VEZT VGLL1 VIM VKORC1L1 VPS26A VPS37A VSIG4 VSTM4 VTCN1 VTI1B VTN VWA3A VWCE VWF WDCP WDFY2 WDFY4 WDR11 WDR17 WDR31 WDR4 WDR53 WDR76 WDR86 WFS1 WIPF1 WNK2 WNT10A WNT16 WSCD1 WWOX WWP2 XPNPEP3 XPO4 XPOT YAP1 YEATS4 YIPF1 YIPF4 YIPF5 YME1L1 YRDC YTHDC1 YWHAG YWHAH YWHAQ YWHAZ ZBTB1 ZBTB20 ZBTB21 ZC3H12A ZC3H7B ZDHHC6 ZFX ZGRF1 ZHX2 ZMYND10 ZNF207 ZNF276 ZNF326 ZNF341 ZNF462 ZNF488 ZNF511 ZNF639 ZNFX1 ZRANB3 ZSWIM5 ZWILCH ZYG11B
Column: Table_5.xls-D_vs_N_difflncRNA_co_expression-Target_mRNA_genename
Caption: target genes upon DHAV-1 infection to investigate the virus-induced host innate immune response ( **Table S5**)  Click here for additional data file

Genes (1435): A1CF AANAT ABCB11 ABCE1 ABHD3 ABHD8 ACAA1 ACAT2 ACKR2 ACO1 ACOT9 ACSBG1 ACSL3 ACSS3 ACTA2 ACTN1 ACTN2 ACTR2 ACTR3 ACTR3B ACVR1B ACYP2 ADA2 ADAM22 ADAMTS10 ADAMTS2 ADAMTS5 ADAMTSL2 ADAR ADCY3 ADD3 ADGRV1 ADI1 ADK ADNP2 ADORA2B ADRA2C ADSS2 ADTRP AFAP1L2 AGPAT4 AGRN AGTR1 AIG1 AK3 AK4 AK8 AKAP12 AKAP13 ALB ALDH18A1 ALDH1L2 ALDH6A1 ALG1 ALG11 ALG12 ALG14 ALKBH1 ALOX5 ALPK1 AMACR AMOTL2 ANGPTL3 ANGPTL4 ANKIB1 ANKRD16 ANKRD33B ANKRD49 ANKRD6 ANKRD9 ANKS1B ANO8 ANPEP ANTXRL ANXA1 AP3M2 APAF1 APBB2 APC2 APOA1 APOOL APPL2 APRT APTX ARF5 ARFGAP1 ARHGAP40 ARHGDIG ARHGEF12 ARHGEF16 ARL14EP ARL14EPL ARL16 ARL6IP1 ARL8B ARPC1A ARPP21 ARTN ARX ASAP2 ASAP3 ASB12 ASB15 ASB2 ASB3 ASB5 ASF1A ASMT ASPG ASPN ATF3 ATG3 ATMIN ATOSB ATOX1 ATP10A ATP12A ATP23 ATP5F1E ATP5MC1 ATP5MF ATP5PB ATP6AP2 ATP6V0A2 ATP6V0E1 ATP6V1G1 ATP6V1G3 ATRN ATXN7L2 AZIN2 B2M B3GALNT1 B3GALT5 B4GALNT3 B4GALNT4 B4GALT6 BAALC BAK1 BCAR1 BCCIP BCL2A1 BCL6 BDKRB1 BDKRB2 BHLHA15 BHLHE41 BID BIRC2 BLK BLTP1 BMF BMI1 BMP2K BOK BORCS6 BORCS8 BPNT1 BPNT2 BRD9 BRWD1 BTBD6 BTG2 BUD23 C1QA C1QTNF2 C1QTNF4 C1S C5 CABP7 CACNA1I CACNA2D3 CALCOCO2 CALM2 CAMK2N2 CAPN10 CAPN9 CAPRIN2 CAPZB CARMIL2 CARS1 CASP7 CASZ1 CBFB CCDC14 CCDC141 CCDC160 CCDC17 CCDC177 CCDC183 CCDC28A CCDC6 CCDC88C CCL20 CCN1 CCNA1 CCNC CCNH CCT5 CCT8 CD274 CD36 CD44 CD47 CD7 CD74 CD80 CD81 CD82 CD83 CD99 CD99L2 CDC37L1 CDC42BPB CDC45 CDCA7L CDH12 CDH4 CDK8 CDKL5 CELF4 CENPU CENPV CEP95 CFAP221 CFL2 CFLAR CGAS CHAF1B CHCHD5 CHCHD6 CHCHD7 CHRDL2 CHRNA2 CHST1 CHST10 CHST11 CHST3 CHST7 CIAO2A CIAO2B CIITA CILP2 CIMIP2A CKAP4 CKMT2 CLDN1 CLEC3B CLIC2 CLINT1 CLSTN3 CLTCL1 CMIP CMPK2 CMSS1 CMTM6 CMTM8 CMTR1 CMTR2 CNN2 CNOT2 CNP CNPPD1 CNTN1 COG4 COL10A1 COL11A1 COL12A1 COL14A1 COL21A1 COL25A1 COL4A1 COL9A1 COLEC10 COMTD1 COPB1 COPB2 COPE COPS3 COPS7B COTL1 COXFA4 CPE CPNE2 CPS1 CPSF2 CPT1A CRABP1 CRAMP1 CREB3L1 CREBBP CRELD2 CREM CRHR2 CRMP1 CRTAM CRYL1 CSE1L CTNNA3 CTNNB1 CTPS1 CTRL CTSO CTU2 CTXN2 CTXND1 CUL3 CX3CL1 CXCL8 CXCR5 CYCS CYGB CYTH4 CYTL1 D2HGDH DAD1 DBX2 DCHS2 DDA1 DDO DDX46 DDX60 DENND2D DENND3 DGKD DHRS11 DHRS3 DHRSX DHX34 DHX36 DHX58 DIDO1 DIO3 DKC1 DKK2 DLL4 DMGDH DNAH10 DNAH8 DNAJB9 DNAJC1 DNAJC10 DNAJC13 DNAJC9 DNM1L DOCK4 DOK5 DPF3 DPM2 DPP4 DPP6 DPY19L4 DPYD DPYS DRAM1 DRAM2 DRAXIN DRC1 DRC3 DRD1 DSEL DTX3L DUSP7 DYNC1LI1 DYNLL2 DYNLT1 DYSF EAF1 EBAG9 ECD ECE1 ECPAS EDN1 EDN3 EEF1A2 EFCAB11 EFCAB3 EFHC2 EFHD1 EFHD2 EHBP1 EHHADH EIF2A EIF3B EIF3L EIF6 ELF1 ELMO2 ELOVL2 ELOVL4 EMC3 EMILIN3 EML4 ENAH ENKUR ENTPD1 EPB41L3 EPHA3 EPHA4 EPRS1 EPSTI1 ERAL1 ERAP1 ERG28 ERO1B ESRP2 ETFA ETFRF1 ETNPPL EXOC3L2 EXOC3L4 EXTL2 EYA1 F10 F5 FAAH2 FABP7 FADD FADS1 FADS2 FAM110B FAM120B FAM13A FAM13C FAM149A FAM184B FAM91A1 FASN FAT3 FAXC FBH1 FBLN1 FBLN2 FBLN5 FBXL7 FBXO40 FBXW2 FDFT1 FGF10 FGF22 FGFBP3 FGFR3 FHAD1 FHL1 FHL2 FILIP1 FKBP3 FKBP7 FLNB FLT1 FN1 FNBP4 FNDC3A FNIP2 FOSL2 FOXC1 FOXO4 FOXS1 FRMD1 FRMD3 FRMD6 FSD2 FSTL5 G3BP2 GAB2 GAB3 GABRA1 GABRA3 GABRB3 GALNT10 GALNT14 GALNT2 GALNT6 GAS2 GASK1A GATA6 GBGT1 GCG GCH1 GCSH GDF10 GDPD4 GFRA2 GGT5 GHDC GIT1 GJC1 GJD2 GK5 GLB1 GLOD4 GLUL GLYR1 GMDS GMPR GNAI3 GNAZ GNE GNG10 GNG5 GNPAT GOSR1 GPBP1L1 GPC3 GPC4 GPHB5 GPHN GPNMB GPR119 GPR146 GPR160 GPR161 GPR63 GPR65 GPR75 GPX7 GRB2 GREM2 GRIA4 GRIK2 GRIP2 GRK5 GRP GRPR GSC GSC2 GSDMA GSE1 GSPT1 GTF2A2 GUCA1C GUCY1A1 GUCY2F GXYLT2 HACD4 HAPLN1 HAUS2 HDAC7 HDDC2 HDHD3 HEATR1 HELZ2 HGF HHAT HIF1A HINT3 HIP1R HM13 HMBOX1 HMGCR HMGCS1 HMGN3 HNRNPDL HNRNPLL HOXB4 HOXD10 HOXD8 HPGD HPRT1 HPSE HS1BP3 HSD11B1L HSD11B2 HSD17B4 HSD17B7 HSP90B1 HSPA2 HSPA4 HSPE1 HTATIP2 HTR1B HUNK HYOU1 IARS2 ICOSLG IDH3A IFIH1 IFITM1 IFITM2 IFNAR1 IFNG IFT22 IFT80 IGF2BP3 IGFBP7 IGFN1 IGSF11 IGSF21 IGSF5 IKBKE IL10 IL12B IL12RB1 IL15RA IL1RAPL1 IL1RAPL2 IL20RA IL22RA2 IL23R IL2RB IL31RA IL34 IL4I1 IL6 IMPA1 IMPDH2 IMPG2 INAFM2 ING1 INHBA INO80 INSC INSIG1 IP6K1 IP6K2 IP6K3 IPO11 IQCE IQSEC3 IRF1 IRF2 IRF6 IRF8 ISCA1 ISCA2 ISLR ISLR2 ITGA8 ITGBL1 ITPKA JADE2 JCHAIN JPH3 JPT2 JUND KALRN KAZN KBTBD13 KCNH5 KCNRG KCNV1 KCNV2 KCTD19 KCTD3 KCTD8 KDM4A KDM5B KDM8 KHDC4 KIAA0232 KIAA1549 KIF17 KIF24 KIF5C KLF12 KLHDC8B KLHL26 KLHL27 KLHL33 KLHL35 LAMP3 LAPTM4B LAPTM5 LARS1 LATS2 LDAH LDHB LDLRAD1 LGALS3 LGI2 LGR5 LHFPL3 LHFPL6 LHX6 LIMS2 LIPA LIPG LIPT2 LLGL1 LMAN1 LMCD1 LMNB1 LMOD3 LMX1A LNX1 LPL LRATD1 LRCH3 LRIF1 LRMDA LRP2BP LRP3 LRP5 LRPPRC LRRC14B LRRC39 LRRC8A LRRIQ1 LRRN1 LSM11 LSM5 LSM6 LSS LTBP1 LTK LUZP1 LUZP2 LVRN LYPD6 LYSET LYSMD4 MAB21L1 MAFF MAGI2 MAIP1 MALRD1 MALSU1 MAMLD1 MAN2C1 MANBAL MANEA MAP1A MAP3K14 MAP3K6 MAP3K8 MAP4K5 MAPKAPK3 MAPRE1 MARK1 MAST2 MATN3 MB MBOAT1 MCF2L MCF2L2 MCU MDFIC MDH1 ME2 MED12L MEF2B MEGF9 MEIOB MEOX2 METAP2 METRNL METTL15 METTL18 METTL4 METTL9 MEX3C MEX3D MFAP3L MFAP5 MFN1 MFN2 MFRP MGAT3 MGP MGST2 MICALL2 MITD1 MLEC MLKL MLLT1 MLLT11 MLLT6 MLNR MME MMP11 MMP24 MMP9 MMRN2 MND1 MOB3A MOB3B MOB3C MOCOS MORC3 MOSMO MOV10 MPC1 MPC2 MPHOSPH10 MPP1 MRAS MRGBP MRPL18 MRPL3 MRPL34 MRPS12 MRPS31 MRS2 MSANTD3 MSC MSI1 MSI2 MST1R MTDH MTERF3 MTFP1 MTHFR MTNR1A MTUS2 MUC6 MXRA7 MYH7B MYL1 MYLK MYO16 MYOC MYOZ1 N4BP2L1 NAB1 NAMPT NAP1L1 NAV2 NCF4 NCLN NDRG3 NDST4 NDUFA12 NDUFAF7 NDUFB5 NDUFB6 NDUFS1 NDUFS4 NDUFS5 NDUFV2 NEDD4L NEDD9 NEK8 NEK9 NELFA NELL1 NELL2 NET1 NEURL1 NFATC2 NFKB1 NFKBIA NFKBIZ NFS1 NHERF2 NID2 NIPAL1 NIPAL2 NKAIN2 NLGN1 NLGN4X NLRC5 NMBR NMI NOP2 NOS2 NPDC1 NPM1 NPM3 NPNT NPTX2 NR0B1 NR1D2 NR4A1 NR4A2 NR4A3 NRARP NRGN NRP1 NRSN1 NSDHL NSMCE1 NTNG1 NUAK2 NUB1 NUDT16L1 NUDT6 NUGGC NUP43 NUP85 ODAD2 OGFR OLA1 OLFML1 OLFML2B OLIG2 OPTN ORAI1 OSBPL11 OSBPL3 OSR2 OSTC OXCT1 OXNAD1 OXTR P2RX1 P2RX7 P2RY1 P2RY12 P2RY2 P4HA1 PALLD PALMD PANX1 PAQR8 PARK7 PARP9 PATL2 PAX2 PBX3 PBX4 PCBD1 PCDH11X PCDH17 PCNX2 PCSK9 PCYT2 PDCD2L PDE11A PDE4B PDE8A PDGFB PDHB PDIA4 PDZRN4 PECAM1 PELI1 PELI2 PEPD PERP PEX5L PFDN1 PFKFB3 PFN2 PGM3 PGM5 PHACTR1 PHACTR3 PHF19 PHGDH PHLDA2 PHOSPHO1 PHOX2A PICALM PIGC PIGY PIK3CD PIM1 PIM3 PIRT PJA2 PJVK PKD1 PLA2G12B PLA2G6 PLAGL1 PLAT PLCG1 PLCG2 PLCL1 PLCXD3 PLD5 PLEKHG1 PLEKHM1 PLEKHS1 PLIN2 PLPPR4 PLXDC1 PML PMPCA PMS1 PNO1 POGLUT2 POLA1 POLI POLQ POLR3K POP1 POU2AF1 POU3F2 PPA1 PPCDC PPFIA1 PPHLN1 PPIL4 PPP1R14C PPP1R16B PPP1R3A PPP1R42 PPP4R1 PPWD1 PRDM1 PRDX4 PREPL PRKAB1 PRPS1 PRR15 PRTG PSAT1 PSD2 PSMA4 PSMB1 PSMC3 PSME3 PSTPIP1 PTAFR PTBP1 PTCD2 PTCHD1 PTCHD3 PTCHD4 PTGER2 PTGES2 PTGS2 PTPMT1 PTPN12 PTPN13 PTPN3 PTPN5 PTPRO PTPRU PTPRZ1 PTS PTX3 PXK PYURF QRFPR RAB31 RAB5IF RABIF RAD23B RAD54L2 RALGDS RAP1GAP2 RASD1 RASGEF1A RASGRP1 RASGRP3 RASSF1 RASSF10 RBBP8NL RBM24 RBM43 RBMS1 RBP5 RCAN1 RCAN2 RCBTB1 RCL1 RCOR3 REEP1 REG4 RERG RERGL REV3L REXO5 RFFL RFTN1 RFTN2 RFX8 RGS2 RGS9BP RHCG RIGI RILP RILPL2 RINT1 RIPPLY3 RIT2 RNASEL RNF114 RNF122 RNF135 RNF150 RNF19A RNF19B RNF20 RNF207 RNPC3 ROPN1L RPA2 RPAIN RPL13 RPL15 RPL18A RPL24 RPL27A RPL3 RPL30 RPL37A RPL5 RPL7 RPN2 RPP30 RPRM RPS2 RRAGD RRN3 RRP7A RSAD2 RSBN1L RSL1D1 RTCA RTN4 RTN4IP1 RTN4R RUBCN RUNX1T1 RUNX2 RWDD1 RXRA RYR3 S100A10 S100B SAA2 SACK1B SALL4 SAMHD1 SAP30 SAR1B SAT1 SCN3B SCPEP1 SCUBE3 SDC4 SDF2 SDF2L1 SEC61A1 SEC61A2 SEC61G SEC63 SELENOT SEMA3C SEMA4D SEMA6D SENP7 SENP8 SEPTIN6 SETD3 SETD9 SFRP2 SGCG SGMS1 SGPL1 SH2D3C SH2D4B SH3BGR SH3BP2 SH3D19 SH3GL2 SHISA6 SHMT2 SHOX SHPK SHROOM3 SIL1 SIN3B SINHCAF SIX4 SLC12A4 SLC13A3 SLC17A6 SLC1A7 SLC24A1 SLC25A1 SLC25A29 SLC25A3 SLC25A30 SLC25A4 SLC2A6 SLC30A5 SLC35D2 SLC35E4 SLC35F1 SLC38A6 SLC38A9 SLC39A12 SLC39A9 SLC43A2 SLC46A2 SLC5A12 SLC6A6 SLC71A2 SLC9D1 SLCO3A1 SLCO4A1 SLCO4C1 SLF2 SLN SMAD7 SMAD9 SMARCD2 SMCO4 SMDT1 SMG1 SMOX SNED1 SNRNP25 SNRNP40 SNRPF SNX3 SOCS1 SOSTDC1 SOWAHC SPAG6 SPCS3 SPECC1L SPON2 SPP1 SPSB1 SQOR SRA1 SRCIN1 SRD5A3 SRGN SRP14 SRP54 SRSF11 SSR1 SSR3 ST18 ST3GAL4 ST6GALNAC6 ST8SIA1 ST8SIA2 ST8SIA6 STARD3NL STAT1 STEAP4 STING1 STK17A STK32B STMP1 STOML1 STOX2 STRADA STT3B STX17 SULT6B1 SUN2 SUSD4 SWI5 SYDE2 SYN3 SYNDIG1 SYS1 SYT17 SYTL3 TAC3 TAF2 TAFA3 TANGO6 TAP1 TAP2 TAPBPL TBC1D24 TBCA TBX2 TCERG1 TCP1 TDP1 TDRD7 TEKT2 TEKT4 TENM3 TENT5C TEX2 TEX36 TF TFAM TFAP2E TFB2M TFCP2L1 TG TGFBR2 TGS1 TH THEMIS THUMPD2 TIAM2 TIMP4 TIPARP TIPE3 TLCD2 TLR3 TM6SF1 TMC3 TMCC3 TMED2 TMED3 TMEM106A TMEM126A TMEM132D TMEM140 TMEM141 TMEM158 TMEM165 TMEM182 TMEM186 TMEM220 TMEM222 TMEM258 TMEM272 TMEM51 TMEM62 TMEM70 TMEM74 TMEM97 TMOD1 TMPRSS2 TMPRSS7 TMTC1 TMTC4 TNFAIP2 TNFAIP3 TNFAIP6 TNFRSF11A TNFRSF4 TNFRSF6B TNFRSF9 TNFSF10 TNFSF13B TNFSF4 TNIP1 TNIP2 TOGARAM2 TOMM5 TOR1B TPGS2 TPH2 TPM1 TPM4 TPPP TRAF1 TRAF3IP2 TRAF5 TRAM1 TRANK1 TRAPPC11 TRAPPC3L TRIAP1 TRIM13 TRIM24 TRIM35 TRMT9B TRPM1 TSC22D3 TSPAN18 TSPAN8 TSPEAR TSR3 TSSK2 TTC27 TTC3 TTC7A TTLL10 TTLL5 TTLL6 TUBB4B TUBE1 TUBGCP4 TUT4 TWF1 TWSG1 TXNDC16 TXNDC5 TXNL1 TXNRD3 TYW3 U2AF1 UBE2J1 UBE2Q2 UBE4A UCHL1 UFD1 ULK1 UMPS UNC5B UPK1B UPK3A UQCC5 URI1 USP18 USP25 USP44 UTP15 UTP20 UTS2B VASH1 VAT1L VAV2 VCAM1 VCAN VCL VDR VEGFA VEGFC VGLL1 VIM VPS26A VRK3 VTI1B VTN VWA3A VWF WDCP WDFY2 WDR31 WDR4 WDR86 WWP2 XPOT YAP1 YBX3 YEATS4 YIPF5 YJEFN3 YME1L1 YRDC YWHAH ZBTB1 ZBTB21 ZC3H12A ZC3H7B ZCCHC17 ZDBF2 ZDHHC6 ZGRF1 ZHX2 ZMYND10 ZNF207 ZNF326 ZNF346 ZNF462 ZNF469 ZNF639 ZNFX1
Column: Table_5.xls-H_vs_N_difflncRNA_co_expression-Target_mRNA_genename
Caption: target genes upon DHAV-1 infection to investigate the virus-induced host innate immune response ( **Table S5**)  Click here for additional data file

Paper: PMC9074814 (part 2 of 3)
